Source: Rummagene, which extracts columns of genes from supplementary tables. Genes are given as human symbols even where the study used another organism, and not in the table's order.

Genes (5): GAPDH, GFAP, STIM1, TRPC1, TRPC5
Column: ijms-25-07251.nxml-Table_1-Antigen

Paper: PMC11242081
